Paper: PMC12003020
Source: Rummagene, which extracts columns of genes from supplementary tables. Genes are given as human symbols even where the study used another organism, and not in the table's order.

Column: mmc3.xlsx-Лист1-gene_symbol
Genes (1193): AAK1, ABCA3, ABCC1, ABCC4, ABCG2, ABHD16A, ABHD4, ABL1, ABL2, ABR, ACAP2, ACE, ACER2, ACLY, ACO1, ACO2, ACOX1, ACP1, ACSL1, ACSL5, ACSS1, ACTN1, ACTN2, ACTN4, ACTR5, ADAM15, ADAMTS1, ADD1, ADGRF5, ADGRL2, ADH5, ADIPOQ, ADORA1, AEN, AFAP1L1, AFF1, AFF4, AGGF1, AGPAT4, AGRN, AGT, AHNAK, AKAP11, AKAP13, AKAP8, ALAD, ALMS1, AMIGO2, AMOTL1, ANAPC11, ANAPC4, ANAPC5, ANKRD11, ANKRD13C, ANKRD44, ANLN, ANO6, ANXA4, AP3D1, APBB2, APC, APIP, APLP2, APMAP, APOD, APOL1, APOL2, APOL3, APP, ARAP1, ARAP2, ARFGAP2, ARFGEF1, ARFIP1, ARHGAP1, ARHGAP10, ARHGAP11A, ARHGAP17, ARHGAP18, ARHGAP20, ARHGAP21, ARHGAP22, ARHGAP24, ARHGAP25, ARHGAP27, ARHGAP28, ARHGAP29, ARHGAP30, ARHGAP31, ARHGAP5, ARHGAP9, ARHGEF1, ARHGEF10, ARHGEF11, ARHGEF12, ARHGEF15, ARHGEF16, ARHGEF17, ARHGEF18, ARHGEF19, ARHGEF25, ARHGEF26, ARHGEF3, ARHGEF4, ARHGEF40, ARHGEF7, ARIH2, ASAH1, ASAP1, ASAP2, ASNS, ATE1, ATM, ATP10A, ATP13A3, ATP1A1, ATP1A2, ATP5PO, ATP6V1F, ATP9A, ATXN2, AURKAIP1, AXL, B3GALT2, BACH2, BAIAP2L1, BAMBI, BANK1, BAZ2B, BCAM, BCL10, BCOR, BECN1, BICD2, BLK, BLMH, BLOC1S4, BLTP3B, BMPR1A, BPHL, BPTF, BRWD1, BTBD3, BTBD7, C19orf33, C1QA, C1QB, C1S, C3, C3AR1, C4BPA, C5, C5AR1, C6, C7, C8A, C8B, C8G, C8orf33, C9, CA10, CACNB2, CALCRL, CALR, CAMSAP2, CAND2, CANT1, CAPN2, CAPZA3, CARD10, CASC3, CASKIN2, CASP8, CAST, CAT, CATSPER2, CAV2, CAVIN1, CBLB, CCDC12, CCDC47, CCDC50, CCDC82, CCDC91, CCDC93, CCN1, CCN2, CCN6, CCNG1, CCNI, CCPG1, CCRL2, CCSER2, CCT2, CCT3, CCT4, CCT5, CCT6A, CD200, CD2AP, CD302, CD34, CD5, CD74, CD80, CD9, CD93, CDC14A, CDC42BPA, CDC42EP4, CDH1, CDH16, CDH3, CDH5, CDKN1A, CEACAM21, CEL, CELSR2, CEMIP2, CEP112, CEPT1, CERS2, CERS5, CERS6, CFH, CFHR1, CFHR2, CFHR5, CFI, CFP, CHD3, CHI3L1, CHN2, CHST12, CHST15, CHST2, CKAP4, CKAP5, CLCNKB, CLDN22, CLEC14A, CLIC5, CLINT1, CLIP1, CLMN, CLPTM1L, CLSTN1, CLU, CNBP, CNDP2, CNKSR3, CNOT6, COA3, COBLL1, COG1, COG4, COG7, COL3A1, COL4A1, COL4A2, COL4A3, COL4A4, COL5A2, COLGALT2, COPA, COPE, COPS7A, COPS7B, COPS9, COQ6, CPD, CPNE1, CPQ, CPS1, CPT1A, CR1, CR1L, CR2, CREB3, CRELD1, CREM, CRIM1, CRIP1, CRYAB, CSF1R, CSGALNACT2, CSNK1D, CSRNP2, CSRP1, CTNNA1, CTSB, CTSC, CTSD, CTSL, CTSS, CTTN, CTTNBP2NL, CUL3, CYFIP1, CYP11B1, CYP11B2, CYP1B1, CYP26B1, CYP3A5, DAB2, DAB2IP, DACH1, DAG1, DAZAP2, DBI, DBN1, DCAF11, DCAF13, DCDC2B, DCN, DCTN1, DCTN2, DCTN4, DDB1, DDHD2, DDN, DDOST, DDX5, DDX50, DEGS1, DEK, DENND5A, DGAT1, DGAT2, DGKZ, DHRS2, DKK2, DKK3, DLC1, DLG5, DNAJB6, DNPEP, DOCK4, DOCK9, DPM1, DPYSL2, DPYSL3, DST, DUSP1, DUSP3, DYNC1H1, DYNLT1, ECE1, ECH1, ECPAS, ECT2, ECT2L, EDNRB, EFEMP2, EFHC1, EFNA1, EFNA4, EFNB1, EGF, EGR3, EHD2, EHD4, EIF2AK3, ELK3, ELK4, EMC4, EMP1, EMP3, ENC1, ENDOD1, ENG, ENO1, ENPEP, ENPP4, ENSA, ENTPD4, EPAS1, EPB41L2, EPB41L5, EPC1, EPHA1, EPHA10, EPHA2, EPHA3, EPHA5, EPHA6, EPHA7, EPHA8, EPHB2, EPHB3, EPHB4, EPHB6, EPHX1, EPS15, ERAP1, ESAM, ETFB, ETS2, EVI5, EVL, EXOC3L2, F11R, F2R, F3, F5, FAAP24, FAM107A, FAM107B, FAM114A1, FAM13B, FAM161B, FAM167B, FAM174A, FAM174B, FANCM, FAT1, FAT2, FAT3, FAT4, FAU, FBLN5, FCGR2A, FCN3, FEN1, FERMT2, FEZ1, FFAR1, FFAR2, FGD5, FHIP2B, FIS1, FLII, FLRT2, FLRT3, FMC1-LUC7L2, FMNL2, FMNL3, FNBP1, FNDC3B, FNTA, FOS, FOXJ3, FOXN3, FOXO1, FRY, FRYL, FRZB, FSCN1, FXYD5, FXYD6-FXYD2, FYCO1, FYN, FZD2, FZD4, G3BP1, G3BP2, GAB2, GALC, GALNT2, GAPVD1, GARIN1B, GARRE1, GAS6, GATA2, GCC1, GCKR, GDI2, GDPD3, GHITM, GHR, GIMAP4, GIMAP6, GIMAP8, GJA1, GJA4, GJC1, GLOD4, GLRX3, GLRX5, GM2A, GNA13, GNAI1, GNB3, GNPTAB, GOLGB1, GOLIM4, GOT2, GPAM, GPATCH2, GPNMB, GPR146, GPR19, GPRC5A, GRB7, GRIK2, GRK5, GRN, GSN, GUK1, GYG1, HADH, HADHB, HAGH, HAX1, HBEGF, HCLS1, HEG1, HELZ2, HERPUD2, HEXA, HFE, HIBADH, HIF1A, HIPK2, HIPK3, HIVEP2, HK2, HLA-E, HNF1A, HNF1B, HNF4A, HOXA1, HPS5, HRH1, HS3ST6, HSD3B7, HSP90AA1, HSPA12A, HSPA2, HSPA5, HSPB2, HSPB8, HYAL2, ID3, IER3, IER5, IFI16, IFI27, IFI30, IFI35, IFI44, IFITM2, IGF1, IL33R, IL36G, IL6, IL6ST, ILDR2, INF2, ING1, INPP5A, INPP5B, IP6K2, IQGAP1, IQGAP2, IQGAP3, IQSEC1, ITGA3, ITGA6, ITGA8, ITGB2, ITGB3, ITGB5, ITM2C, ITPKB, ITPR1, ITPR2, ITPRID1, ITPRIPL2, ITSN2, JADE1, JARID2, JCAD, JTB, KALRN, KANK1, KANK2, KANK3, KANK4, KAT2B, KBTBD2, KCNH2, KCNJ1, KCNMB1, KDELR3, KDR, KIAA0232, KIF1C, KIF23, KIRREL2, KITLG, KLF11, KLK1, KLK2, KLK6, KLK7, KNG1, LAMB1, LAMB2, LAMP1, LAMTOR5, LAPTM4A, LAPTM4B, LAPTM5, LARGE1, LATS2, LEPROT, LGALS1, LGALS3, LGALS3BP, LGALS8, LGALSL, LIFR, LIMCH1, LIMK2, LIPA, LIPC, LITAF, LMAN1, LNPEP, LOX, LPCAT1, LPCAT2, LPIN2, LPL, LRBA, LRCH3, LRP10, LRPAP1, LRRC2, LRRC8A, LRRC8C, LRRFIP1, LSM14A, LTBP3, LTV1, LUC7L3, LUZP1, LY6E, LYST, LYZ, MACF1, MAF1, MAGI2, MAN1A1, MAN2A1, MAN2B1, MANSC1, MAP1B, MAP1LC3B, MAP3K20, MAP3K5, MAP4, MAP4K3, MAP4K4, MAPK14, MAPK3, MAPT, MARCHF8, MASP1, MBL2, MCF2L, MCF2L2, MCL1, MCM6, MDFIC, MECOM, MEIS2, MERTK, MET, METAP2, METRNL, MFAP1, MFGE8, MFSD6, MGAT1, MGAT4B, MICAL2, MICB, MINDY1, MKNK2, MKRN1, MMADHC, MME, MMRN2, MPEG1, MPRIP, MRPL58, MRTFB, MSLN, MTFR1L, MTMR6, MTMR9, MTOR, MTTP, MXRA7, MYADM, MYCBP2, MYH9, MYLIP, MYLK, MYLK3, MYO1C, MYO1D, MYO1E, MYO5C, MYO9B, MYOF, MYOM2, MYOZ1, N4BP2L1, NAA35, NAA38, NAB1, NACA, NADK, NAPSA, NAT8, NAXD, NAXE, NBEA, NBR1, NCK1, NCK2, NDFIP2, NDNF, NDRG1, NDUFB5, NEBL, NECTIN2, NEDD9, NEO1, NES, NET1, NEUROD1, NFASC, NFAT5, NFKBIZ, NFU1, NGDN, NGEF, NIBAN2, NID1, NINJ1, NISCH, NLRP1, NNT, NOP53, NOS2, NOS3, NOTCH1, NOTCH2, NPC1, NPC2, NPDC1, NPHS1, NPHS2, NPR1, NPR3, NPS, NQO1, NR1D2, NR3C2, NRIP2, NRP1, NSFL1C, NTN4, NTRK2, NUMB, NXN, OBSL1, OLFML1, OLFML2A, OSBPL9, OXCT1, OXR1, P2RX4, P3H2, PACSIN2, PAK1IP1, PALLD, PALS1, PAM, PAMR1, PARD3, PARK7, PAX4, PCBP1, PCDHGA12, PCOLCE, PCOLCE2, PCYOX1, PDCD4, PDCD6, PDCL3, PDE4A, PDE4B, PDE4DIP, PDGFRB, PDHX, PDLIM1, PDLIM2, PDLIM5, PDPN, PEBP1, PGAM2, PGP, PHACTR4, PHF14, PHF20, PHLDB2, PHYH, PI4KA, PICALM, PIGP, PIGQ, PIK3C2A, PIK3C2B, PIK3C2G, PIK3CD, PIK3CG, PIK3R1, PIK3R2, PIK3R3, PIK3R4, PIK3R5, PIM1, PINK1, PIP4K2C, PIP5K1B, PISD, PJA2, PKD1, PKD1L1, PKD2, PKD2L1, PLA2G4C, PLA2R1, PLAGL1, PLAT, PLAUR, PLBD1, PLCB1, PLCB2, PLCB3, PLCD1, PLCD4, PLCE1, PLCG1, PLCG2, PLCH1, PLD1, PLEC, PLEKHG1, PLEKHG2, PLEKHG4, PLIN2, PLPP1, PLTP, PLXNA1, PLXND1, PMPCB, PNMA8A, PODN, PODXL, POLA2, POMC, PON2, PPFIA4, PPIB, PPIC, PPM1B, PPM1F, PPP1R13B, PPP1R1A, PPP2R1A, PPP2R5C, PPP4R1, PRCP, PRDX5, PRKAG2, PRKAR1B, PRKCH, PRKD1, PRKD3, PRNP, PROCR, PRRC2A, PRRC2B, PSD3, PSEN1, PSKH1, PSMB1, PSMB10, PSMB3, PSMB4, PSMB6, PSMC2, PSMD1, PSMD2, PSME1, PSME2, PTCH1, PTGER4, PTGIS, PTH1R, PTK2B, PTPN1, PTPN11, PTPN12, PTPN13, PTPN14, PTPRA, PTPRB, PTPRC, PTPRM, PTPRN2, PTPRO, PUM2, PVALB, PVR, PXDN, PXN, RAB18, RAB1A, RAB29, RAB3D, RAB4A, RABGAP1, RACK1, RAI14, RAMP3, RAPGEF3, RAPGEF6, RAPH1, RASGRF2, RASGRP3, RC3H1, RCN3, RCSD1, RDX, RECK, REEP5, RELL1, RETREG1, RETREG2, RFC1, RGL1, RGS5, RHBDD2, RHOBTB3, RHOD, RHPN1, RHPN2, RIC8A, RIC8B, RILPL1, RIOK3, RIPOR1, RIPOR2, RLIM, RNASE1, RNF114, RNF130, RNF139, RNF181, RNF19A, ROBO1, ROBO4, ROMO1, RPH3AL, RRAS, RRN3, RRP1B, RTN2, RTN3, RTN4, RTP4, RUBCN, RYR3, SACS, SART3, SCARB1, SCRN1, SEC24D, SEMA3C, SEMA3G, SEMA5A, SEMA6C, SERPINB9, SERTAD2, SGSH, SHQ1, SHROOM3, SIK1, SIRPA, SLC14A1, SLC24A1, SLC24A3, SLC2A10, SLC2A3, SLC34A1, SLC39A6, SLC50A1, SLC6A13, SLC9D1, SLTM, SMARCA4, SNX1, SOD2, SON, SORBS1, SP100, SPECC1L, SPOCK1, SPOCK2, SQOR, SST, ST3GAL6, STAT1, STN1, STON1-GTF2A1L, STS, STT3A, SULF1, SWAP70, SYBU, SYNE1, SYNE2, SYNPO, TACC2, TAGLN2, TAMALIN, TAPBP, TASP1, TAX1BP3, TBC1D10A, TBC1D2B, TBC1D9B, TBCD, TBXA2R, TCAF1, TCERG1, TCF21, TCF4, TCF7L1, TEK, TFDP2, TFG, TFRC, TGFBI, TGFBR1, TGFBR2, TGFBR3, THBD, THSD7A, TIA1, TIAM1, TIMP1, TIMP3, TJP1, TJP2, TLE1, TLE4, TLN1, TM4SF1, TM7SF3, TM9SF1, TMBIM1, TMCC3, TMED3, TMEM106B, TMEM109, TMEM123, TMEM126A, TMEM134, TMEM140, TMEM176A, TMEM176B, TMEM204, TMEM214, TMEM50A, TMEM51, TMEM88, TMOD1, TMTC1, TMX2, TMX4, TNFRSF1A, TNFRSF1B, TNNT2, TNS1, TNS2, TNS3, TNS4, TOLLIP, TOM1L2, TOPBP1, TOR1AIP1, TP53BP1, TPBG, TPD52, TPM3, TPP1, TPRA1, TRAF3, TRAPPC10, TRIB2, TRIM22, TRIM25, TRIM35, TRIM47, TRIM56, TRIO, TRIP12, TRMO, TSC2, TSC22D1, TSC22D4, TSLIG3A, TSPAN4, TSPYL4, TSPYL5, TTLL5, TUBA4A, TUBGCP2, TUBGCP4, TUT4, TXNDC9, TXNIP, TYRO3, UBAC1, UBAP2, UBQLN1, UBR1, UBXN1, UGGT1, UIMC1, ULK1, UPF3A, UPP1, UROD, USE1, USHBP1, USP34, USP39, UTP3, UTRN, UVRAG, VAPA, VASN, VCL, VDAC3, VDR, VGLL4, VILL, VKORC1, VPS13D, VPS37C, VTI1B, VTN, WARS1, WASF1, WASF2, WASF3, WDFY3, WDR45B, WDR72, WFS1, WIPF1, WIPI1, WNK4, WSB2, WT1, WWC2, WWP1, WWTR1, XYLT1, YBX3, YIF1A, YIPF5, YTHDC1, ZC3H7A, ZDHHC6, ZEB1, ZEB2, ZFPM2, ZMYM4, ZNF112, ZNF177, ZNF185, ZNF423, ZNF804A

Column: mmc4.xlsx-Лист1-gene_symbol
Genes (998): AAK1, ABCA3, ABCC1, ABCC4, ABCG2, ABHD4, ABL1, ABL2, ACE, ACLY, ACO1, ACO2, ACOX1, ACP1, ACSL1, ACSS1, ACTN1, ACTN2, ACTN4, ACTR5, ADAM15, ADAMTS1, ADD1, ADGRF5, ADGRL2, ADH5, ADIPOQ, ADORA1, AEN, AFAP1L1, AFF1, AFF4, AGGF1, AGPAT4, AGRN, AGT, AHNAK, AKAP11, AKAP13, AKAP8, ALMS1, AMIGO2, AMOTL1, ANAPC11, ANAPC4, ANAPC5, ANKRD11, ANKRD13C, ANLN, ANO6, APC, APLP2, APMAP, APOD, APOL1, APOL2, APOL3, APP, ARAP1, ARAP2, ARFGAP2, ARFGEF1, ARFIP1, ARHGAP1, ARHGAP10, ARHGAP17, ARHGAP18, ARHGAP20, ARHGAP22, ARHGAP24, ARHGAP25, ARHGAP27, ARHGAP28, ARHGAP29, ARHGAP30, ARHGAP31, ARHGAP5, ARHGAP9, ARHGEF1, ARHGEF10, ARHGEF11, ARHGEF12, ARHGEF15, ARHGEF16, ARHGEF17, ARHGEF18, ARHGEF19, ARHGEF26, ARHGEF3, ARHGEF4, ARHGEF40, ARHGEF7, ASAH1, ASAP1, ASAP2, ATE1, ATM, ATP10A, ATP13A3, ATP1A2, ATP6V1F, ATP9A, ATXN2, AURKAIP1, AXL, B3GALT2, BACH2, BAIAP2L1, BAMBI, BAZ2B, BCAM, BCOR, BECN1, BICD2, BLK, BLOC1S4, BLTP3B, BMPR1A, BPHL, BPTF, BRWD1, BTBD3, BTBD7, C1QA, C1QB, C1S, C3, C3AR1, C4BPA, C5, C5AR1, C6, C8A, C8B, C8orf33, C9, CA10, CACNB2, CALCRL, CALR, CAMSAP2, CAND2, CANT1, CAPN2, CAPZA3, CARD10, CASC3, CASKIN2, CASP8, CAT, CATSPER2, CAVIN1, CBLB, CCDC47, CCDC82, CCN1, CCN2, CCN6, CCNG1, CCNI, CCPG1, CCRL2, CCSER2, CCT2, CCT3, CCT4, CCT6A, CD200, CD2AP, CD302, CD34, CD5, CD74, CD80, CD9, CD93, CDC14A, CDC42EP4, CDH1, CDH16, CDH3, CDH5, CDKN1A, CEACAM21, CEL, CELSR2, CEMIP2, CEP112, CEPT1, CERS2, CERS5, CERS6, CFH, CFHR1, CFHR2, CFHR5, CFI, CFP, CHD3, CHI3L1, CHST12, CHST2, CKAP5, CLCNKB, CLDN22, CLEC14A, CLIC5, CLINT1, CLIP1, CLMN, CLPTM1L, CLSTN1, CLU, CNBP, CNDP2, CNKSR3, CNOT6, COA3, COBLL1, COG1, COG4, COG7, COL3A1, COL4A1, COL4A2, COL4A3, COL4A4, COL5A2, COLGALT2, COPA, COPS7A, COPS7B, COPS9, COQ6, CPD, CPNE1, CPQ, CPS1, CPT1A, CR1, CR2, CREB3, CRELD1, CREM, CRIM1, CRYAB, CSF1R, CSGALNACT2, CSNK1D, CSRP1, CTNNA1, CTSB, CTSD, CTSL, CTSS, CTTN, CTTNBP2NL, CYFIP1, CYP1B1, CYP26B1, CYP3A5, DAB2, DAB2IP, DACH1, DAG1, DAZAP2, DBI, DBN1, DCAF13, DCDC2B, DCN, DCTN1, DCTN2, DCTN4, DDB1, DDOST, DDX50, DEGS1, DEK, DENND5A, DGAT1, DGAT2, DGKZ, DHRS2, DKK3, DLC1, DLG5, DNAJB6, DOCK4, DOCK9, DPM1, DPYSL2, DPYSL3, DST, DUSP3, DYNC1H1, DYNLT1, ECE1, ECH1, ECPAS, ECT2, ECT2L, EDNRB, EFEMP2, EFNA1, EFNA4, EFNB1, EGF, EGR3, EHD2, EHD4, ELK3, ELK4, EMC4, EMP1, ENC1, ENDOD1, ENG, ENO1, ENPEP, ENPP4, ENSA, ENTPD4, EPAS1, EPB41L2, EPB41L5, EPC1, EPHA1, EPHA10, EPHA2, EPHA6, EPHA7, EPHA8, EPHB2, EPHB3, EPHB4, EPHB6, EPHX1, EPS15, ERAP1, ESAM, ETFB, EVI5, EVL, EXOC3L2, F11R, F2R, F3, F5, FAAP24, FAM107B, FAM114A1, FAM13B, FAM161B, FAM167B, FAM174A, FAM174B, FANCM, FAT1, FAT2, FAT3, FAT4, FBLN5, FEN1, FERMT2, FEZ1, FFAR1, FGD5, FHIP2B, FIS1, FLII, FLRT2, FMC1-LUC7L2, FMNL2, FMNL3, FNDC3B, FNTA, FOS, FOXN3, FOXO1, FRY, FRYL, FRZB, FSCN1, FYCO1, FYN, FZD2, G3BP1, G3BP2, GAB2, GAPVD1, GARRE1, GAS6, GCC1, GCKR, GDPD3, GHITM, GHR, GIMAP6, GIMAP8, GJA4, GJC1, GLOD4, GNA13, GNAI1, GNPTAB, GOLGB1, GOLIM4, GPAM, GPNMB, GPR146, GPR19, GPRC5A, GRB7, GRN, GSN, GUK1, GYG1, HADH, HADHB, HAGH, HAX1, HBEGF, HCLS1, HELZ2, HERPUD2, HEXA, HFE, HIBADH, HIF1A, HIPK2, HIPK3, HIVEP2, HK2, HNF1B, HRH1, HS3ST6, HSD3B7, HSPA12A, HSPA2, HSPA5, HSPB2, HSPB8, HYAL2, ID3, IER3, IFI16, IFI27, IFI30, IGF1, IL33R, IL36G, IL6, IL6ST, INF2, ING1, INPP5A, INPP5B, IP6K2, IQGAP1, IQGAP2, IQGAP3, IQSEC1, ITGA3, ITGA6, ITGA8, ITGB2, ITGB3, ITGB5, ITPKB, ITPR1, ITPR2, ITPRID1, ITSN2, JADE1, JARID2, JCAD, JTB, KALRN, KANK1, KANK2, KANK4, KAT2B, KBTBD2, KCNH2, KCNJ1, KCNMB1, KDELR3, KDR, KIAA0232, KIF1C, KIF23, KIRREL2, KLF11, KLK1, KLK2, KLK6, KLK7, LAMB1, LAMB2, LAMP1, LAMTOR5, LAPTM4A, LAPTM4B, LARGE1, LATS2, LEPROT, LGALS1, LGALS3, LGALS8, LIFR, LIMCH1, LIMK2, LIPA, LIPC, LITAF, LMAN1, LNPEP, LOX, LPCAT1, LPCAT2, LPIN2, LRBA, LRP10, LRPAP1, LRRC2, LRRC8A, LRRC8C, LRRFIP1, LSM14A, LTBP3, LTV1, LUC7L3, LUZP1, LY6E, LYST, MACF1, MAGI2, MAN2A1, MAN2B1, MAP1B, MAP3K5, MAP4, MAP4K3, MAP4K4, MAPK14, MAPK3, MAPT, MARCHF8, MASP1, MCF2L, MCF2L2, MCM6, MDFIC, MECOM, MEIS2, MERTK, MET, METAP2, METRNL, MFAP1, MFSD6, MGAT4B, MICAL2, MICB, MINDY1, MKNK2, MPEG1, MPRIP, MRPL58, MRTFB, MSLN, MTFR1L, MTMR6, MTMR9, MTOR, MTTP, MXRA7, MYADM, MYCBP2, MYH9, MYLIP, MYLK, MYO1C, MYO1D, MYO1E, MYO9B, MYOF, MYOM2, MYOZ1, N4BP2L1, NAA35, NAB1, NACA, NADK, NAT8, NAXD, NBEA, NBR1, NCK1, NCK2, NDFIP2, NDNF, NDRG1, NEBL, NECTIN2, NEDD9, NEO1, NES, NET1, NEUROD1, NFASC, NFAT5, NFKBIZ, NGDN, NGEF, NIBAN2, NID1, NISCH, NLRP1, NNT, NOP53, NOS2, NOS3, NOTCH1, NOTCH2, NPC1, NPC2, NPDC1, NPHS1, NPHS2, NPR1, NPR3, NR1D2, NR3C2, NRIP2, NRP1, NSFL1C, NTN4, NTRK2, NUMB, NXN, OBSL1, OLFML1, OLFML2A, OSBPL9, OXCT1, OXR1, P2RX4, P3H2, PACSIN2, PAK1IP1, PALLD, PALS1, PAM, PAMR1, PARD3, PAX4, PCBP1, PCDHGA12, PCOLCE, PDCD6, PDCL3, PDE4A, PDE4DIP, PDGFRB, PDHX, PDLIM2, PDLIM5, PDPN, PGAM2, PHACTR4, PHF14, PHF20, PHLDB2, PHYH, PI4KA, PICALM, PIGP, PIGQ, PIK3C2A, PIK3C2B, PIK3C2G, PIK3CD, PIK3CG, PIK3R3, PIK3R4, PIK3R5, PIM1, PINK1, PIP4K2C, PISD, PKD1, PKD1L1, PKD2, PKD2L1, PLA2G4C, PLA2R1, PLAGL1, PLAT, PLAUR, PLBD1, PLCB1, PLCB2, PLCB3, PLCD1, PLCD4, PLCE1, PLCG2, PLCH1, PLD1, PLEC, PLEKHG1, PLEKHG2, PLEKHG4, PLIN2, PLPP1, PLTP, PLXNA1, PLXND1, PMPCB, PNMA8A, PODN, PODXL, POLA2, POMC, PON2, PPIB, PPIC, PPM1B, PPP1R13B, PPP1R1A, PPP2R1A, PPP4R1, PRDX5, PRKAG2, PRKAR1B, PRKCH, PRKD3, PROCR, PRRC2B, PSD3, PSEN1, PSKH1, PSMB10, PSMB3, PSMB6, PSMC2, PSMD1, PSME1, PTCH1, PTGIS, PTH1R, PTK2B, PTPN1, PTPN11, PTPN13, PTPN14, PTPRA, PTPRB, PTPRC, PTPRM, PTPRN2, PTPRO, PUM2, PVALB, PVR, PXDN, PXN, RAB18, RAB3D, RAB4A, RABGAP1, RACK1, RAI14, RAMP3, RAPGEF3, RAPGEF6, RAPH1, RASGRF2, RASGRP3, RC3H1, RCN3, RCSD1, RDX, RECK, RELL1, RETREG1, RETREG2, RFC1, RGL1, RGS5, RHBDD2, RHOBTB3, RHOD, RHPN1, RIC8B, RIOK3, RIPOR1, RIPOR2, RLIM, RNASE1, RNF114, RNF130, RNF139, RNF181, RNF19A, ROBO1, ROBO4, ROMO1, RPH3AL, RRAS, RRN3, RRP1B, RTN2, RTN3, RTN4, RTP4, RUBCN, RYR3, SACS, SART3, SCARB1, SEC24D, SEMA3C, SEMA3G, SEMA5A, SEMA6C, SERPINB9, SERTAD2, SGSH, SHQ1, SHROOM3, SIK1, SIRPA, SLC14A1, SLC24A1, SLC24A3, SLC2A10, SLC2A3, SLC34A1, SLC39A6, SLC50A1, SLC6A13, SLC9D1, SLTM, SNX1, SOD2, SON, SORBS1, SP100, SPECC1L, SPOCK1, SPOCK2, SQOR, SST, STAT1, STN1, STON1-GTF2A1L, STS, SULF1, SYBU, SYNE1, SYNPO, TACC2, TAPBP, TASP1, TAX1BP3, TBC1D2B, TBC1D9B, TBCD, TCAF1, TCERG1, TCF21, TCF4, TEK, TFDP2, TFG, TGFBI, TGFBR1, TGFBR2, TGFBR3, THSD7A, TIA1, TIAM1, TIMP1, TIMP3, TJP1, TJP2, TLE1, TLE4, TLN1, TM4SF1, TM9SF1, TMBIM1, TMCC3, TMED3, TMEM126A, TMEM134, TMEM176A, TMEM176B, TMEM214, TMEM50A, TMEM51, TMEM88, TMOD1, TMTC1, TMX2, TNFRSF1B, TNS1, TNS2, TNS3, TNS4, TOLLIP, TOM1L2, TOR1AIP1, TP53BP1, TPBG, TPM3, TPP1, TPRA1, TRAF3, TRAPPC10, TRIM22, TRIM25, TRIM35, TRIM47, TRIM56, TRIO, TRIP12, TSC2, TSC22D1, TSC22D4, TSLIG3A, TSPAN4, TSPYL4, TSPYL5, TTLL5, TUBA4A, TUBGCP2, TUBGCP4, TUT4, TXNDC9, TXNIP, TYRO3, UBAC1, UBAP2, UBQLN1, UBR1, UBXN1, UGGT1, UIMC1, ULK1, UPP1, UROD, USE1, USHBP1, USP34, USP39, UTP3, UTRN, UVRAG, VASN, VCL, VDAC3, VDR, VILL, VKORC1, VPS13D, VTI1B, VTN, WARS1, WASF1, WASF2, WASF3, WDFY3, WFS1, WIPF1, WIPI1, WNK4, WSB2, WT1, WWC2, WWP1, WWTR1, XYLT1, YBX3, YIPF5, ZC3H7A, ZDHHC6, ZEB1, ZEB2, ZFPM2, ZMYM4, ZNF112, ZNF185, ZNF423, ZNF804A
